Source: Rummagene, which extracts columns of genes from supplementary tables. Genes are given as human symbols even where the study used another organism, and not in the table's order.

Genes (16): ANPEP CD14 CD19 CD2 CD22 CD4 CD5 CD6 CD7 CD8A CD9 CR2 FCER2 FUT4 ITGB2 MME
Column: 12917_2024_4332_MOESM1_ESM.docx-0-Nº_Strain

Paper: PMC11492571
